Paper: PMC11487805
Source: Rummagene, which extracts columns of genes from supplementary tables. Genes are given as human symbols even where the study used another organism, and not in the table's order.

Column: 12889_2024_Article_20166.nxml-Table_2-Unnamed_0
Genes (6): FGD1, FGD2, FGD3, FGD4, FGD5, FGD6
